Paper: PMC10354248
Gene lists read by software from the paper's tables and supplementary files (Rummagene). Names were converted to human gene symbols, whatever the organism studied; row order is not kept.

Column: Table_1.XLSX-Sheet1-gene_list
Caption: Based on the 29 fully established immune-associated gene sets (**Supplementary Table 1**)  Twenty-nine immune-associated gene sets  Click here for additional data file
Genes (28): BTLA, CMA1, CD8A, IDO1, PMCH, CD1A, CCL16, EVI2B, IL12RB2, CD4, B2M, IFNG, PRF1, CXCL10, ITM2C, CD83, BACH2, CLEC4C, VSIR, GPR146, CD40, CCL5, DDX4, PDCD1, HLA-E, CCL17, CD2, KLRC1

Column: Table_1.XLSX-Sheet1-Unnamed_3
Caption: Based on the 29 fully established immune-associated gene sets (**Supplementary Table 1**)  Twenty-nine immune-associated gene sets  Click here for additional data file
Genes (26): CCL22, IFIT1, CD274, MS4A2, TPO, LAG3, CD38, PLAT, CD1E, TBX21, VSIR, CD19, CXCL13, BANK1, HSD17B11, CD68, CD226, LAIR2, LAMP3, CXCR3, KLRF1, GZMA, TMPRSS6, HLA-A, CD58, SELP

Column: Table_1.XLSX-Sheet1-Unnamed_4
Caption: Based on the 29 fully established immune-associated gene sets (**Supplementary Table 1**)  Twenty-nine immune-associated gene sets  Click here for additional data file
Genes (23): TGFBR2, CTLA4, CLEC5A, THEMIS2, CCND1, BLK, CD160, LGALS9, CTSC, AHR, CCL1, HLA-C, CD70, TPSAB1, CD8B, GZMB, KDM6B, IFIT2, CXCR5, CD209, CD27, SMAD2, TAP1

Column: Table_1.XLSX-Sheet1-Unnamed_5
Caption: Based on the 29 fully established immune-associated gene sets (**Supplementary Table 1**)  Twenty-nine immune-associated gene sets  Click here for additional data file
Genes (18): CXCR6, LAPTM4B, CXCL10, STAT4, IFIT3, LGMN, CXCL2, PDCD1LG2, IL3RA, CD28, TNFRSF9, CD244, GLYR1, BTLA, CCL13, MEGF9, ICOSLG, CYBB

Column: Table_1.XLSX-Sheet1-Unnamed_6
Caption: Based on the 29 fully established immune-associated gene sets (**Supplementary Table 1**)  Twenty-nine immune-associated gene sets  Click here for additional data file
Genes (16): CD274, FUCA1, ICOS, HLA-DQB1, CD40LG, CD79A, MNDA, PLAUR, SLAMF1, CXCL13, IRF7, CCL14, TFRC, NECTIN3, GATA3, CD38

Column: Table_1.XLSX-Sheet1-Unnamed_7
Caption: Based on the 29 fully established immune-associated gene sets (**Supplementary Table 1**)  Twenty-nine immune-associated gene sets  Click here for additional data file
Genes (17): GPNMB, CD79B, ISG20, TGFBR3, IL26, AIM2, F5, TNFSF14, IRF8, ICOS, IL12RB2, NLRP12, HLA-DQB2, CTLA4, RNF145, CXCL9, CD80

Column: Table_1.XLSX-Sheet1-Unnamed_8
Caption: Based on the 29 fully established immune-associated gene sets (**Supplementary Table 1**)  Twenty-nine immune-associated gene sets  Click here for additional data file
Genes (16): MX1, IL11RA, LTA, FCRL1, PDCD1LG2, GNLY, HS3ST2, TIGIT, NETO2, PADI4, LILRA4, TNFSF15, SLAMF1, MMP7, HLA-DQA2, HAVCR2

Column: Table_1.XLSX-Sheet1-Unnamed_9
Caption: Based on the 29 fully established immune-associated gene sets (**Supplementary Table 1**)  Twenty-nine immune-associated gene sets  Click here for additional data file
Genes (16): KLRD1, LGMN, CSF2, ICAM1, SELL, MX2, LAG3, HLA-DQA1, GZMB, TIGIT, ADAT2, TNFSF18, PHEX, CCL11, TNFRSF18, FCRL3

Column: Table_1.XLSX-Sheet1-Unnamed_10
Caption: Based on the 29 fully established immune-associated gene sets (**Supplementary Table 1**)  Twenty-nine immune-associated gene sets  Click here for additional data file
Genes (15): CD70, IL4I1, IRF4, PLD4, CHST2, IFNG, MMP9, MX2, LAIR1, RSAD2, HVCN1, TRANK1, HLA-A, TNFSF4, TNFRSF25

Column: Table_1.XLSX-Sheet1-Unnamed_11
Caption: Based on the 29 fully established immune-associated gene sets (**Supplementary Table 1**)  Twenty-nine immune-associated gene sets  Click here for additional data file
Genes (14): RALGPS2, CTLA4, IL12A, TNFSF10, PRKCQ, PTCRA, TNFSF8, TNFRSF4, CXCL9, HLA-DMA, TIGIT, IL33, TNFSF9, TM4SF19

Column: Table_1.XLSX-Sheet1-Unnamed_12
Caption: Based on the 29 fully established immune-associated gene sets (**Supplementary Table 1**)  Twenty-nine immune-associated gene sets  Click here for additional data file
Genes (9): TNFRSF8, ICOSLG, NFE2L3, CXCL12, ANXA1, TNFSF9, IL12B, FCRL5, HLA-DOB

Column: Table_1.XLSX-Sheet1-Unnamed_13
Caption: Based on the 29 fully established immune-associated gene sets (**Supplementary Table 1**)  Twenty-nine immune-associated gene sets  Click here for additional data file
Genes (8): HLA-DRB1, IRF1, CXCL10, TNFRSF9, SIRPG, LIMA1, TLR2, KIR3DL1

Column: Table_1.XLSX-Sheet1-Unnamed_14
Caption: Based on the 29 fully established immune-associated gene sets (**Supplementary Table 1**)  Twenty-nine immune-associated gene sets  Click here for additional data file
Genes (8): TNFSF14, IL1R2, BMPER, PRF1, LPXN, PLA2G2D, HFE, CD86

Column: Table_1.XLSX-Sheet1-Unnamed_15
Caption: Based on the 29 fully established immune-associated gene sets (**Supplementary Table 1**)  Twenty-nine immune-associated gene sets  Click here for additional data file
Genes (7): ITGA2, HLA-B, ICOS, BMP8A, STAT1, PDCD1, IL2RG

Column: Table_1.XLSX-Sheet1-Unnamed_16
Caption: Based on the 29 fully established immune-associated gene sets (**Supplementary Table 1**)  Twenty-nine immune-associated gene sets  Click here for additional data file
Genes (7): HLA-DRB5, TBX21, HSDL2, MX1, LAIR1, CCL5, CXCL11

Column: Table_1.XLSX-Sheet1-Unnamed_17
Caption: Based on the 29 fully established immune-associated gene sets (**Supplementary Table 1**)  Twenty-nine immune-associated gene sets  Click here for additional data file
Genes (6): IL21R, HLA-DOA, HMOX1, TNFRSF8, LCK, HTATIP2

Column: Table_1.XLSX-Sheet1-Unnamed_18
Caption: Based on the 29 fully established immune-associated gene sets (**Supplementary Table 1**)  Twenty-nine immune-associated gene sets  Click here for additional data file
Genes (6): FKBP1A, TRAF3IP3, TNFSF15, IL17B, HLA-DPB1, CD276

Column: Table_1.XLSX-Sheet1-Unnamed_19
Caption: Based on the 29 fully established immune-associated gene sets (**Supplementary Table 1**)  Twenty-nine immune-associated gene sets  Click here for additional data file
Genes (6): TNFRSF9, TIGIT, CD86, HLA-DRA, TIRAP, TNFRSF14

Column: Table_1.XLSX-Sheet1-Unnamed_20
Caption: Based on the 29 fully established immune-associated gene sets (**Supplementary Table 1**)  Twenty-nine immune-associated gene sets  Click here for additional data file
Genes (5): IL33, ILF2, MAL, IDO2, CCR8

Column: Table_1.XLSX-Sheet1-Unnamed_21
Caption: Based on the 29 fully established immune-associated gene sets (**Supplementary Table 1**)  Twenty-nine immune-associated gene sets  Click here for additional data file
Genes (5): LILRB1, LTA, PTGES, CD276, CX3CR1

Column: Table_1.XLSX-Sheet1-Unnamed_22
Caption: Based on the 29 fully established immune-associated gene sets (**Supplementary Table 1**)  Twenty-nine immune-associated gene sets  Click here for additional data file
Genes (6): SLC35F2, TNFRSF12A, CCR8, CD40, HLA-F, DOK2

Column: Table_1.XLSX-Sheet1-Unnamed_23
Caption: Based on the 29 fully established immune-associated gene sets (**Supplementary Table 1**)  Twenty-nine immune-associated gene sets  Click here for additional data file
Genes (6): TNFRSF4, HLA-G, TNFSF12, SCARB1, CD6, IL21R

Column: Table_1.XLSX-Sheet1-Unnamed_24
Caption: Based on the 29 fully established immune-associated gene sets (**Supplementary Table 1**)  Twenty-nine immune-associated gene sets  Click here for additional data file
Genes (6): TNFSF14, PAG1, HLA-DMB, CSF3, CD14, AHCYL1

Column: Table_1.XLSX-Sheet1-Unnamed_25
Caption: Based on the 29 fully established immune-associated gene sets (**Supplementary Table 1**)  Twenty-nine immune-associated gene sets  Click here for additional data file
Genes (6): BLNK, HHLA2, SOCS2, LAX1, TNFSF4, HLA-DPA1

Column: Table_1.XLSX-Sheet1-Unnamed_26
Caption: Based on the 29 fully established immune-associated gene sets (**Supplementary Table 1**)  Twenty-nine immune-associated gene sets  Click here for additional data file
Genes (5): PLEK, IFIT3, ETV7, CD244, BMP3

Column: Table_1.XLSX-Sheet1-Unnamed_27
Caption: Based on the 29 fully established immune-associated gene sets (**Supplementary Table 1**)  Twenty-nine immune-associated gene sets  Click here for additional data file
Genes (5): CX3CL1, PIK3CD, CD274, BCL2L1, RETNLB

Column: Table_1.XLSX-Sheet1-Unnamed_28
Caption: Based on the 29 fully established immune-associated gene sets (**Supplementary Table 1**)  Twenty-nine immune-associated gene sets  Click here for additional data file
Genes (5): RRAGB, IFIT2, BMP5, SLAMF1, HAVCR2

Column: Table_1.XLSX-Sheet1-Unnamed_29
Caption: Based on the 29 fully established immune-associated gene sets (**Supplementary Table 1**)  Twenty-nine immune-associated gene sets  Click here for additional data file
Genes (5): CXCR2, ACSL4, CD27, XCL1, ISG15

Column: Table_1.XLSX-Sheet1-Unnamed_30
Caption: Based on the 29 fully established immune-associated gene sets (**Supplementary Table 1**)  Twenty-nine immune-associated gene sets  Click here for additional data file
Genes (5): CHRNA6, BTLA, TNFRSF10D, GPR171, OAS2

Column: Table_1.XLSX-Sheet1-Unnamed_31
Caption: Based on the 29 fully established immune-associated gene sets (**Supplementary Table 1**)  Twenty-nine immune-associated gene sets  Click here for additional data file
Genes (5): REL, BMP2, LGALS9, BATF, XCL2

Column: Table_1.XLSX-Sheet1-Unnamed_32
Caption: Based on the 29 fully established immune-associated gene sets (**Supplementary Table 1**)  Twenty-nine immune-associated gene sets  Click here for additional data file
Genes (5): LAX1, CXCL14, TBX21, OAS3, TMIGD2

Column: Table_1.XLSX-Sheet1-Unnamed_33
Caption: Based on the 29 fully established immune-associated gene sets (**Supplementary Table 1**)  Twenty-nine immune-associated gene sets  Click here for additional data file
Genes (5): CCL28, CD2, CD28, CD44, ADPRH

Column: Table_1.XLSX-Sheet1-Unnamed_34
Caption: Based on the 29 fully established immune-associated gene sets (**Supplementary Table 1**)  Twenty-nine immune-associated gene sets  Click here for additional data file
Genes (5): CXCL3, TNFRSF4, CD53, CD48, PPARG

Column: Table_1.XLSX-Sheet1-Unnamed_35
Caption: Based on the 29 fully established immune-associated gene sets (**Supplementary Table 1**)  Twenty-nine immune-associated gene sets  Click here for additional data file
Genes (5): BMP6, BST2, TNFRSF25, KLHL6, ANKRD10

Column: Table_1.XLSX-Sheet1-Unnamed_36
Caption: Based on the 29 fully established immune-associated gene sets (**Supplementary Table 1**)  Twenty-nine immune-associated gene sets  Click here for additional data file
Genes (5): CCL21, OAS1, CD40LG, CD274, SLAMF6

Column: Table_1.XLSX-Sheet1-Unnamed_37
Caption: Based on the 29 fully established immune-associated gene sets (**Supplementary Table 1**)  Twenty-nine immune-associated gene sets  Click here for additional data file
Genes (5): NOX1, CXCL9, ADORA2A, CASP1, CD40

Column: Table_1.XLSX-Sheet1-Unnamed_38
Caption: Based on the 29 fully established immune-associated gene sets (**Supplementary Table 1**)  Twenty-nine immune-associated gene sets  Click here for additional data file
Genes (5): SIT1, CCL23, VTCN1, LY75, PLA2G2A

Column: Table_1.XLSX-Sheet1-Unnamed_39
Caption: Based on the 29 fully established immune-associated gene sets (**Supplementary Table 1**)  Twenty-nine immune-associated gene sets  Click here for additional data file
Genes (5): CD160, NPTN, IL6, TNFRSF4, IFIT1

Column: Table_1.XLSX-Sheet1-Unnamed_40
Caption: Based on the 29 fully established immune-associated gene sets (**Supplementary Table 1**)  Twenty-nine immune-associated gene sets  Click here for additional data file
Genes (5): IFITM3, SSTR3, CD79A, CD44, TNFRSF18

Column: Table_1.XLSX-Sheet1-Unnamed_41
Caption: Based on the 29 fully established immune-associated gene sets (**Supplementary Table 1**)  Twenty-nine immune-associated gene sets  Click here for additional data file
Genes (5): IL17RD, TNFSF18, IL1RN, GRSF1, CD247
